Paper: PMC12552679
Source: Rummagene, which extracts columns of genes from supplementary tables. Genes are given as human symbols even where the study used another organism, and not in the table's order.

Column: 43856_2025_1031_MOESM2_ESM.pdf-5-Unnamed_0
Genes (10): AIRE, APPL1, BLK, CEL, FOXP3, HNF1A, HNF4A, KLF11, PAX4, WFS1
